Paper: PMC10806268 (part 93 of 167)
Source: Rummagene, which extracts columns of genes from supplementary tables. Genes are given as human symbols even where the study used another organism, and not in the table's order.

Column: mmc5.xlsx-h_all_v2022_1_Hs_symbols-Unnamed_296
Genes (663): AADACL2, ABAT, ABCA12, ABCB1, ABCC11, ABHD16A, ACADSB, ACBD5, ACE2, ACOX1, ACSBG2, ACTN4, ACVR1B, ADAM23, ADAMTS1, ADGRL1, AGXT, AHCY, AHI1, AHRR, AIRE, AKAP4, ALDH3A1, ALOX12, ALOX5, AMBRA1, AMH, AMIGO3, ANGPT1, ANGPT2, ANK3, ANKRD1, ANO10, ANTKMT, ANXA1, AOC1, APOB, ARHGEF10L, ARHGEF6, ARL16, ASPM, ATAD5, ATF4, ATG14, ATG3, ATP13A2, ATP2B3, ATP2B4, ATP5F1C, ATP6V1A, AVPR1B, AXL, AZGP1, BABAM2, BAG3, BAG6, BAK1, BARD1, BAX, BBS4, BCAS3, BCL10, BCL3, BCL7C, BDP1, BICRA, BIRC2, BMI1, BMP7, BRCA1, BRIP1, BTG2, BTK, C1QL4, C1R, C2CD3, C3, CA4, CACNA1D, CACNA1S, CACNB1, CACNG7, CACNG8, CALCR, CALR, CAMK2G, CARNS1, CARTPT, CASP6, CASS4, CATSPERE, CAV3, CBLB, CCDC22, CCDC88B, CCL21, CCNB1IP1, CD14, CD207, CD274, CD28, CD3G, CD70, CD80, CD9, CDK5RAP2, CELA1, CELA2A, CFAP45, CFC1B, CHCHD2, CHCHD5, CHMP5, CHMP6, CLEC3B, CLEC5A, CLIP2, CLSTN1, CNOT1, CNOT2, CNOT8, CNST, COL28A1, COL6A1, COPB2, CORO1C, CORT, COTL1, CRADD, CREBZF, CRIPTO, CRTC1, CRTC2, CSF1, CTSG, CXCL10, CXCL11, CYREN, DAB2, DCP2, DCTN1, DDX39B, DGKQ, DHCR7, DHFR, DHX15, DHX34, DKK4, DLL1, DLL4, DLX5, DMBT1, DNA2, DNAJC17, DNM3, DNMBP, DOCK5, DOK1, DPEP1, DPF2, DRAM1, DRD3, DRD5, DSCAML1, DYNLL2, E2F4, EDN1, EDN3, EFCAB9, EFNA5, EFNB2, EGF, EGFR, EIF2B5, ELF1, ELF3, ELK1, EML1, EMX2, ENSA, EPHA10, EPHA2, EPHA3, EPHA4, EPHA6, ERBB2, ERCC3, ESCO2, EXOC3L4, EXOC8, EZH1, F10, F12, FADD, FBLIM1, FBXL12, FBXL2, FBXL3, FBXO15, FBXO33, FBXO45, FCN1, FCRL6, FFAR4, FGF4, FIS1, FKBP1B, FLNA, FLOT2, FOXB1, FOXD2, FOXL1, FOXO3, FUS, FZD1, FZD7, GABBR1, GABRB3, GABRQ, GAPT, GARIN1B, GATA3, GATA6, GCLC, GFI1B, GGT1, GH2, GLOD4, GNAI3, GNB2, GNB4, GNG4, GNGT1, GOLGA8A, GOLGA8N, GORAB, GOSR2, GPR12, GPRC5B, GPS2, GPX1, GRHL3, GRID2, GRIK2, GRM5, GRM6, GSTA1, GTF2B, GUCY1A1, GZMB, H2AC4, H2BC12L, H2BC13, H2BC14, H2BC8, H2BC9, H3C15, H4C13, HACD3, HADHB, HAUS7, HCLS1, HCRTR2, HDAC1, HDAC2, HDGFL3, HERPUD1, HFE, HGF, HIKESHI, HINT2, HLA-F, HMGB2, HMOX1, HNRNPH1, HPX, HSP90AB1, HTR2B, HTR3D, HYAL2, ID4, IFIH1, IFT57, IGBP1, IGF1R, IGF2, IL12B, IL26, IL27, IL2RA, IL33, IL6R, ILK, ING3, INO80D, INVS, IRAK2, ISCU, ITGA2, ITGB1, ITGB2, ITPR1, ITPR2, ITPR3, JAK1, JAKMIP1, JARID2, JUP, KCNG3, KCNH3, KCNIP3, KCNK12, KCNN2, KCNQ1, KCTD8, KDM1A, KDM4C, KIF12, KLRC4, KRT1, LALBA, LAMP5, LAT2, LCTL, LETM1, LLGL1, LMNA, LMO1, LOC102723407, LONP1, LOXL2, LPCAT1, LRP1, LRRC8C, LSM8, MAGED1, MAGOH, MAP2, MAP2K4, MAP2K5, MAP3K20, MAP6D1, MAPK1, MAPK12, MAPK9, MAPKAP1, MARCHF5, MARK2, MBOAT4, MC4R, MCUB, MDFI, MDH2, MECP2, MED7, MEIKIN, MGA, MGAT1, MGAT4C, MIS18A, MKKS, MLH1, MLXIPL, MMP11, MMP15, MMP7, MPC2, MRPL16, MRTFA, MT-CO2, MT1G, MT1M, MTHFR, MXD3, MXRA8, MYEF2, MYL4, MYLK2, MYO10, MYO6, MYO7A, MYOG, MYRIP, NBR1, NCCRP1, NCK1, NCKAP1L, NDC1, NDP, NDUFS1, NDUFS7, NDUFV1, NEDD9, NEK3, NETO1, NF1, NFATC1, NFE2L2, NLRC4, NOCT, NOD2, NOP53, NOTCH2, NPPC, NPRL3, NPTX1, NRP1, NT5DC2, NUDT9, NUP153, NUP58, NUP62, OBSL1, ODF2, OGT, OPRM1, OR10G2, OR10K2, OR2T27, OR2T5, OR4N2, OR52E2, OR52E5, OR56A3, OR5M9, OR6C4, OR7A17, OR9Q2, OTULIN, OTULINL, OXR1, P2RY11, P3H1, PAPSS1, PCBD2, PCID2, PDCD5, PDGFD, PDPK1, PELI1, PEX5, PGAP3, PHF14, PHF5A, PICK1, PIK3CA, PIK3CD, PIK3R5, PKNOX2, PLA2G1B, PLA2G2D, PLAAT1, PLD3, PLEC, PLK3, PLSCR1, PLXNB2, POLDIP2, POLR3K, POP5, POPDC3, POU4F3, PPARGC1A, PPHLN1, PPP4R4, PRC1, PRCD, PRELID1, PRKCQ, PROP1, PRPF40B, PSD2, PSEN1, PSMB10, PSMB4, PTAFR, PTEN, PTGDS, PTK2, PTK2B, PTP4A2, PTPN23, PTPRO, PUM1, PUM2, RAB11FIP3, RAB20, RAB23, RAB26, RAB3A, RAB5A, RAB5B, RACGAP1, RAD17, RAE1, RASAL1, RASEF, RB1CC1, RBM4, RELA, RFT1, RGCC, RGN, RHOA, RHOH, RING1, RNASE6, RNASET2, RNF103, RNF185, RPH3A, RPH3AL, RPL7, RPS4Y2, RPS5, RPS6KB1, RRP9, RUVBL1, S100A12, S100A14, S100P, SAG, SCN5A, SCNN1B, SDC4, SEC22B, SELE, SEMA4C, SEMA6A, SERPINA11, SERPINB1, SERPINF1, SFRP1, SFXN1, SGIP1, SH2B1, SH3YL1, SHH, SHISA5, SHTN1, SINHCAF, SIRT2, SIRT6, SKAP1, SLC22A2, SLC26A2, SLC26A3, SLC30A5, SLC5A4, SLC6A6, SLC8A1, SLC8B1, SLFN11, SLPI, SMAD4, SMARCB1, SNAP25, SNAP29, SNRPA1, SOAT1, SOCS6, SORL1, SOX7, SP1, SPAG17, SPAST, SPHK1, SPTA1, SPTBN2, SPTY2D1, SRD5A3, SSTR1, ST3GAL4, STAC3, STARD8, STAT3, STK11, STK24, STK3, SULF2, SULT1A3, SULT2B1, SUV39H2, SYK, SYNE2, TAF10, TANC1, TBC1D14, TBC1D24, TBC1D7, TBL1XR1, TBX21, TCAP, TCIRG1, TESPA1, TET1, TFAP2A, TFPT, TGFB2, TGFBR2, THEMIS, THOC2, TIAM1, TLR1, TLR3, TLR4, TLR6, TMEM38A, TMIE, TNFRSF1B, TOMM7, TOMM70, TOR1A, TPX2, TRAF3, TRAF6, TREM2, TRHDE, TRIAP1, TRMT9B, TRPC1, TSHZ3, TSPAN12, TSPO, TSR3, TTBK1, TUBB6, TUBGCP2, UBAP2L, UBB, UBR1, UGT1A3, UNC5B, USP8, UTP6, UTS2B, VCAM1, VCP, VCX, VEGFA, VEGFB, VPS18, VPS45, VPS4A, WBP2, WDR1, WIPI1, WNT10B, WNT3, WNT4, WNT5A, WNT7B, WTAP, ZBED1, ZBTB7B, ZC3H12A, ZDHHC20, ZFPM1, ZMYM3, ZNF219, ZNF469, ZNF830, ZWILCH

Column: mmc5.xlsx-h_all_v2022_1_Hs_symbols-Unnamed_297
Genes (654): ABCA1, ABCA4, ABCC8, ABHD5, ABL1, ACACA, ACADVL, ACO1, ACTN3, ADAM17, ADAP2, ADIPOQ, ADSS2, AGER, AGO3, AICDA, ALDH1A2, AMH, AMPD1, ANAPC13, ANXA1, AP1G1, AP3D1, APEX1, APLNR, APLP1, APOA2, APOE, APP, APPL2, AR, ARF1, ARFGAP3, ARHGAP39, ARHGEF15, ARHGEF9, ARMC5, ARMCX3, ARNT, ARRB1, ASIC2, ATF4, ATM, ATN1, ATOH7, ATP11B, ATP13A5, ATP23, ATP6V0A2, ATP6V0C, ATP6V1A, ATP6V1F, ATP7A, ATRX, AURKA, AUTS2, AVP, B2M, B4GALT1, B4GALT2, BABAM2, BAG3, BARD1, BBC3, BCL6, BCL7B, BEX1, BIN1, BIRC3, BMP6, BOP1, BRCA2, BRMS1, BYSL, C1QBP, C1QC, C1QTNF1, C2CD4A, C4A, CACNA1S, CACNA2D1, CACNB2, CACNB4, CACNG6, CACNG7, CACTIN, CADM4, CALHM2, CALM2, CALM3, CALR, CAPN3, CAPNS2, CASP2, CAT, CATSPERD, CAV1, CBARP, CBLC, CC2D1B, CCAR2, CCDC88A, CCL2, CCL24, CCL5, CCND1, CD200R1L, CD244, CD38, CD4, CD63, CD74, CD86, CD9, CDC7, CDK14, CEACAM1, CELF4, CFAP157, CHMP2A, CHMP5, CHMP6, CHTF8, CLEC12B, CNOT10, COG7, COL4A2, COL6A2, COPZ1, COQ8B, CPEB4, CPLX1, CRIPTO, CSH1, CTSH, CUEDC2, CXCL1, CXCL12, CXCL8, CYFIP1, CYP4F11, DACT1, DAG1, DAO, DAW1, DCDC1, DCLRE1A, DCPS, DDAH1, DDX21, DHCR24, DHX37, DICER1, DIP2B, DLG3, DLX6, DNAH10, DNAH3, DNAI2, DOCK4, DOK7, DPP6, DRD1, DRD3, DTYMK, DYNC1I1, EAF2, ECT2, EDN2, EDN3, EDNRB, EEF1A1, EGF, EGR3, EIF2S2, EIF4A3, EIF4E, EIF4EBP2, ELAVL1, ELK3, EMD, EN1, EPHA4, EPHA5, EPHA6, EPM2AIP1, EPS8L3, ERBB3, ERCC5, EXO1, EXOSC3, EZH2, F11R, FAAH, FBLN1, FBXL6, FBXO4, FBXO7, FCN2, FGF5, FGFR4, FLCN, FOXA1, FOXC2, FOXE3, FOXK2, FOXP1, FRK, FRMD8, FUNDC2, FZD6, GABRG2, GABRR3, GALK1, GAPDH, GATA4, GBA1, GBA2, GDF9, GDPD2, GEMIN2, GHR, GIMAP5, GIT2, GLI1, GLMN, GLRX2, GNG10, GNS, GOLGA4, GOSR2, GPC3, GPER1, GPR37L1, GPX4, GRIK5, GRM7, GSK3A, GSTM2, GTF2E1, GTPBP3, GUCY1B1, H2AC18, H2BC10, H2BC15, H2BC7, H4C7, HACD1, HADH, HAGH, HAPLN4, HARBI1, HCK, HECTD1, HES1, HFE, HGS, HHEX, HINFP, HIPK2, HLA-G, HNRNPH3, HNRNPM, HOPX, HRH1, HTR3B, HVCN1, HYAL2, IFT172, IFT80, IGFBP1, IGFBP3, IL12RB1, IL21R, IL2RG, IL36B, IL36R, IL37, INPP5K, INSC, INTU, IRAK1, IRF3, ISCA1, ITGB3, ITPR3, JAG1, JAK2, JUN, KCNA5, KCNB1, KCNE2, KCNIP2, KCNQ2, KDM1A, KIDINS220, KIF13B, KIF20B, KIF26B, KIF5A, KL, KLF4, KMO, KMT2C, KPNA6, LAMTOR3, LARS1, LATS1, LEF1, LFNG, LIN7C, LLGL1, LPIN1, LRP8, LRRC8D, LSM4, LYN, MAD2L1, MAFB, MAGEA3, MAGEH1, MAP2K3, MAPK1, MAPK3, MAPT, MASTL, MCMDC2, MDK, MEOX1, METTL3, MGAT2, MGST2, MIB1, MIGA1, MLH1, MMP12, MMP16, MMP9, MND1, MOCS3, MORF4L2, MPPE1, MRI1, MT1G, MT1X, MTFP1, MTHFD1, MTHFD1L, MTNR1B, MTSS2, MYB, MYBPC3, MYL5, MYO16, MYO1G, NCBP2, NCK1, NCKAP1L, NCMAP, NCOR1, NCSTN, NDE1, NDFIP2, NDN, NDUFA12, NDUFA13, NDUFS2, NDUFS4, NECAB2, NEK2, NEURL1, NFATC1, NFATC4, NGFR, NKD2, NKX3-1, NLRP1, NLRP12, NOA1, NOTCH1, NOTCH4, NPHP1, NR1D1, NR4A1, NR4A3, NRTN, NSD2, NTNG2, NTSR1, NUCLEOLIN, NUP155, NUP160, NVL, OR10H2, OR10K1, OR1S2, OR2L2, OR4C45, OR4K2, OR51L1, OR56A3, OR56A5, OR5L2, OR5M10, OR8S1, ORMDL3, P2RX3, P3H2, PAGR1, PARP9, PCMT1, PCSK5, PDE8B, PDGFRA, PDIK1L, PELO, PHF12, PHF8, PIGL, PIK3CA, PIK3CG, PIK3R2, PKMYT1, PLA2G2A, PLA2G5, PLA2G6, PLA2G7, PLEKHG6, PLPP3, PLPP4, PML, POLE3, POU4F1, PPARA, PPFIBP1, PPP1R10, PPP1R15A, PPP1R16B, PPP1R8, PRAMEF9, PRICKLE4, PRKAA2, PRKACA, PRKCA, PRKCZ, PRKDC, PRLH, PRM3, PRNP, PRR14, PRSS1, PRSS22, PRSS56, PSENEN, PSMB8, PSMB9, PSMD9, PTBP1, PTEN, PTGIS, PTH1R, PTK2B, PTPN11, PTPRN2, QKI, RAB11A, RAB12, RAB13, RAB5A, RAB6A, RABL3, RAC1, RAD21, RAPSN, RASAL1, RB1, RBM15, REG1A, RELN, REM1, RET, RFPL1, RHBDD1, RHOA, RHOQ, RIGI, RIMBP3B, RIMS1, RIMS2, RITA1, RNASE1, RNASEL, RNF215, ROBO1, RPA4, RPL38, RPRD1A, RPS7, RPTOR, RRBP1, RSPH1, RTEL1, RTP5, S100B, SAR1A, SARM1, SASH3, SBF1, SCNN1D, SCRT1, SDHAF2, SELL, SEMA3G, SEMA5A, SEPTIN11, SEPTIN2, SERPINB3, SERPINH1, SFTPD, SFXN5, SGK1, SGO1, SHARPIN, SIN3A, SIPA1, SIPA1L2, SIRT5, SIRT7, SKAP1, SLC11A2, SLC24A5, SLC25A5, SLC27A6, SLC29A1, SLC2A10, SLC39A14, SLC5A5, SLC6A9, SLC7A11, SLC7A5, SLC7A8, SLC9A1, SLITRK3, SLX1A, SMAD7, SMARCC1, SMDT1, SMOX, SMPD1, SNAI2, SNCA, SNRPB, SNRPB2, SNRPN, SNW1, SNX6, SOD1, SORL1, SOS1, SPINK1, SPRTN, SPTAN1, SREBF1, SRFBP1, SRGAP2, SRPRB, SSTR2, SSTR3, ST3GAL4, ST8SIA6, STC1, STIL, STIM1, STING1, STK4, STN1, STRA6, STT3B, STX12, STXBP4, SYNGR1, TBC1D22A, TBL1XR1, TBX21, TCF7L2, TEC, TECPR1, TENM4, TENT5D, TFAP2B, TFB2M, TFDP1, TGFA, TGFB3, THPO, TLN1, TLR4, TLR9, TNC, TNF, TNFSF14, TNFSF4, TOLLIP, TP53BP1, TPTE2, TRAF6, TREM1, TRIM24, TRIM39, TRIM60, TRIM71, TRPC3, TRPM3, TRPM8, TRPV4, TSEN15, TSLIG3A, TTLL5, UBASH3A, UBOX5, UBR4, USP27X, USP30, UVRAG, VEGFC, VIL1, VMP1, VPS18, VSIG10, WAPL, WDR90, WIPI2, WNT11, WNT5A, WRAP73, XCL1, XCL2, XPO1, XRCC6, YJEFN3, YTHDC2, YTHDF1, YTHDF2, YTHDF3, ZAP70, ZDHHC3, ZDHHC9, ZFAND1, ZFP1, ZFYVE28, ZMIZ1, ZMYM6, ZNF207, ZW10

Column: mmc5.xlsx-h_all_v2022_1_Hs_symbols-Unnamed_298
Genes (658): A2M, AARS1, ABCA1, ABCA12, ABCC8, ABCG1, ABCG2, ABHD17A, ABHD6, ABHD8, ACACB, ACSM5, ACSS1, ACTB, ACTBL2, ACTN4, ACVR1, ADAMTS12, ADAP2, ADCY4, ADGRE1, ADGRG1, ADIPOQ, AGO3, AIF1, AIM2, AKIRIN1, AKT2, ALDH6A1, ALKAL1, ALMS1, ALOX5, ANAPC13, ANAPC15, ANAPC2, ANHX, ANO6, ANXA2, AP3B1, APBB1IP, APLP2, APOBEC3G, APOL1, ARF1, ARHGAP11A, ARHGAP12, ARHGAP20, ARMC8, ASIC1, ATF4, ATN1, ATP1B4, ATP2B1, ATP2B4, ATP4A, ATP5F1D, ATP6V0B, ATP6V1B1, ATR, ATRN, AURKC, AVPR1A, B4GALT1, BAD, BAP1, BBS7, BCL2, BCLAF1, BID, BIN3, BIRC2, BMP7, BMPR1A, BNIP3L, BOK, BUB3, C10orf88, C1QTNF2, C1R, C1S, C2CD4B, C4B, C5AR2, CABP7, CACNA2D1, CACNB1, CACNB3, CACNG6, CALCOCO1, CALM1, CALM3, CAMK1, CAMK2D, CARD8, CARNS1, CASP3, CAV2, CBL, CBS, CCDC69, CCL19, CCN1, CCR2, CCT8, CD40, CD74, CD81, CDCA8, CDIP1, CEMIP2, CENPH, CENPX, CEP112, CFAP47, CFAP73, CHMP3, CHMP7, CHRAC1, CHRNA10, CLCA2, CLIP1, CLIP3, CLK4, CLOCK, CNKSR2, COPG1, CRACR2A, CRTAM, CSNK2B, CSTF2T, CTIF, CTSK, CUL3, CUX2, CX3CL1, CXCL11, CXCL2, CXCR2, CYB5R3, CYP26B1, CYP4F12, CYTH3, DARS1, DCAF12, DCHS1, DDX1, DDX21, DDX31, DEFA1, DGKA, DHRS7, DHX36, DIRAS2, DKK1, DLG4, DMBT1, DMRT1, DNAH11, DNAH12, DNAJA1, DNAJB12, DNASE1, DRD2, DRD5, DSEL, DSG1, DUSP16, DUT, DYNC1LI2, EDNRB, EEF1A1, EEF1A2, EEF1D, EGFR, EGLN1, EHD3, EIF4EBP2, EIF4ENIF1, ELAVL4, ELF1, ELK3, EME1, EN2, ENPP4, ENPP7, EPAS1, EPGN, EPHA4, EPHA7, ERBB4, EXOSC1, EXOSC9, EZR, FABP4, FARP2, FBLN1, FBN1, FBXL16, FBXW8, FEV, FEZF2, FGF22, FGF6, FKBP8, FOXA2, FOXH1, FOXJ1, FOXM1, FOXS1, FUT1, FYN, G6PC2, GAMT, GATA2, GATA6, GBA1, GEMIN5, GHSR, GLCE, GNAT3, GNG10, GOLGA1, GPC1, GPR183, GPR21, GPR31, GRB7, GRIK1, GRINA, GRK4, GRP, GSK3A, GSTP1, GTF2E2, GZMA, H2AC17, H2AC19, H2BC14, H2BC6, H2BC8, H4C14, HAMP, HARS1, HBA1, HBEGF, HCAR1, HCLS1, HECW2, HELB, HGF, HGS, HIF1A, HIP1, HIPK2, HMGB2, HMGN1, HNRNPK, HNRNPU, HSF1, HTR3E, HTRA1, HVCN1, IDO1, IFI16, IFNA21, IFT20, IGF1, IGFBP4, IGFBP5, IL12RB2, IL21, IL25, IL33R, IL4, ILRUN, IMMP2L, INO80, INO80D, INSL3, INSYN1, IRF5, IRGM, ISL1, ISLR2, ITGB1BP1, ITGB3, ITGB5, ITM2C, IVL, JAK3, JAM3, JUP, KANK1, KANSL2, KCNA1, KCNAB1, KCNB1, KCNE1, KCNIP1, KCNK2, KCNQ3, KCTD13, KIF27, KIF2B, KIF5B, KIFC2, KLF16, KLHL22, KLHL24, KNTC1, LACRT, LAG3, LAPTM4B, LARS2, LHFPL4, LHX2, LILRA4, LLGL1, LMX1A, LOXL3, LRRC8A, LTBP1, LTK, LTV1, LY96, MACF1, MAG, MAP2K5, MAP2K6, MAP3K7, MAPK3, MAPK8, MAPT, MARCHF7, MARF1, MATN1, MBTPS1, MDM2, MECP2, MEIG1, MEOX2, METRN, MEX3C, MFF, MGST3, MIXL1, MKNK2, MKRN2, MLEC, MLXIPL, MMP13, MMP14, MMP27, MOV10, MPC2, MPI, MR1, MRPS27, MSX1, MT-ND1, MT2A, MTMR9, MTURN, MYBPC3, MYC, MYL6, NAPA, NAPRT, NCAPG2, NCEH1, NCOA4, NDUFA12, NDUFS3, NDUFS5, NEDD4, NEUROD1, NFATC4, NFE2L2, NKX3-1, NLRP9, NLRX1, NNT, NOS3, NOTCH1, NPC1, NPM1, NR1D1, NRCAM, NTF3, NTRK1, NUF2, NUP155, NUP62, NUP88, NUPR1, OR10A6, OR10H1, OR1S1, OR2A4, OR2G2, OR4Q2, OR51G2, OR56A5, OR5K1, OR5M1, OR6K3, OR6S1, OR6Y1, OR7C1, ORC2, OSMR, P2RX4, P3H3, PARP14, PARVG, PCSK9, PDGFB, PF4, PFKFB1, PHKA1, PIF1, PIGS, PIKFYVE, PIP4K2C, PIWIL3, PKD2, PKP4, PLA2G4A, PLBD1, PLCG1, PLCXD3, PLEK, PLEKHM2, PLXNA4, PNLDC1, POU4F2, PPAN, PPARD, PPP2CA, PPP3CC, PRAM1, PRDM1, PREPL, PRKCA, PRKCI, PRKD1, PRKDC, PRLH, PRR5L, PSG9, PSMA1, PSMB6, PSMD1, PSMF1, PTBP3, PTGER4, PTGS2, PTH2R, PTK7, PTN, PWP2, PYHIN1, RAB11FIP1, RAB11FIP4, RAB13, RAB1A, RAC1, RAD51, RAD51C, RAG1, RANBP10, RAP2A, RASGRP3, RASSF2, RAVER2, RB1, RBPJ, RCVRN, RDX, REEP6, REG1B, RERE, REST, REXO2, RGMA, RGPD4, RGS21, RGS7BP, RGS9, RHOT1, RHOU, RILPL1, RIOK2, RNASE2, RNF14, RNF6, ROCK2, RPH3A, RPL36, RPLP0, RPS6KL1, RPS8, RSF1, RTN1, RUFY3, S1PR1, SASH3, SAXO1, SBK2, SCAMP5, SCFD1, SCNN1G, SCX, SELP, SENP6, SEPTIN2, SERP1, SERPINB4, SERPING1, SFN, SFRP1, SGK3, SH3GLB1, SHC1, SIN3A, SIN3B, SIRT1, SIRT4, SIRT6, SIRT7, SIT1, SLC17A8, SLC24A1, SLC25A23, SLC25A33, SLC26A3, SLC27A1, SLC2A4, SLC30A6, SLC39A12, SLC6A1, SLC6A11, SLC6A16, SLC6A19, SLF2, SMARCB1, SMARCC2, SMC3, SMC5, SMC6, SMOC2, SNCA, SNRPD1, SNX3, SORD, SORL1, SOS1, SOX18, SOX8, SPAG17, SPDYE1, SPOUT1, SPRED3, SPTB, SPTBN4, SQSTM1, SRC, SSTR3, ST3GAL3, STAM, STARD8, STOM, STT3B, STX3, STX4, STXBP6, SUN2, SVIP, SYF2, SYK, SYT4, SYTL4, TAFA5, TAFAZZIN, TAOK3, TAS2R16, TBC1D12, TCF7L2, TDG, TEC, TEDC1, TET3, TFDP3, TFPT, TGFB1, TGFB2, THY1, TIE1, TIMP4, TKTL1, TLN1, TLR2, TLR9, TLX3, TMED7, TMEFF2, TMEM161A, TMEM231, TMEM38B, TNFRSF12A, TNFRSF1B, TNFSF11, TPK1, TRAF6, TREM2, TRIB3, TRIM27, TRIM4, TRIM8, TRIP10, TRPC6, TRPM2, TUBA4B, TUBB8B, TXK, UBA52, UBE2L6, UBE2S, UMODL1, UQCRQ, URI1, USP33, USP7, VILL, VIPR1, VNN1, VPS4A, VPS4B, VTA1, VWF, WDR41, WDTC1, WFDC1, WNT2B, WNT3A, WNT7A, WRN, XBP1, XPR1, XYLB, ZC3H10, ZDHHC17, ZDHHC24, ZFP36L1, ZHX3, ZNF519, ZP3, ZRANB3

Column: mmc5.xlsx-h_all_v2022_1_Hs_symbols-Unnamed_299
Genes (658): ABHD1, ACER2, ACO1, ACTA1, ACTB, ACTG1, ACTN2, ACVRL1, ADD3, ADNP, ADTRP, AGBL5, AGER, AGRN, AGT, AHI1, AIF1, AKT1S1, ALOX5AP, ANGPTL8, ANKRD17, ANTKMT, ANXA1, AP3D1, AP4M1, AP5Z1, APOBEC3A, APP, APPL1, AQP1, ARFIP1, ARG1, ARHGEF11, ARID2, ARMCX3, ARSH, ASAH1, ATF7IP, ATG5, ATOH1, ATP1A1, ATP1B2, ATP2B1, ATP4A, ATP4B, ATP6V1B2, ATP6V1F, ATP9B, AURKAIP1, AURKB, AZIN1, B4GALT2, B4GALT6, BAD, BAK1, BCL2, BCL7A, BEND6, BIK, BIN2, BIRC3, BLNK, BMP8B, BMPR2, BOD1, BPTF, BTK, C1QBP, C1QTNF12, C1QTNF3, C2, C2CD2L, C5, C5AR1, CACNB1, CACNB2, CACNB4, CALR, CAMSAP2, CAPN1, CAPZA3, CARTPT, CASP14, CASP7, CASZ1, CAV1, CBLB, CC2D2A, CCL21, CCM2, CCNE2, CCRL2, CD209, CD247, CD33, CD36, CDC73, CDK2, CELF4, CENPQ, CENPV, CEP135, CES2, CFAP221, CFAP45, CHMP3, CHMP4A, CLEC4A, CLOCK, CLTC, CNEP1R1, CORO1B, CORO1C, CRB1, CREB3L1, CRIPTO, CRTAC1, CSF3R, CSTB, CTC1, CTNNB1, CTSL, CUL4B, CXCL12, CXCL3, CYFIP1, CYP4F11, CYTH1, DACT1, DBP, DCAF12, DCAF13, DCAF8L2, DDOST, DDX3X, DEFA3, DEFB114, DERA, DGKA, DGKB, DIO1, DISC1, DKC1, DMD, DMRTC2, DNAAF19, DNAJC30, DNASE1L3, DNMT1, DOCK6, DOCK7, DOLK, DONSON, DRD1, DRD3, DYNLT1, DZIP1L, E2F1, ECH1, ECHS1, EDN1, EEF1A1, EEF1A2, EEF1D, EEF1G, EFNA1, EFNB2, EGR1, EHD2, EHD3, EIF2AK4, ELK4, ELOVL3, EMD, EMP2, ENO1, EPB42, EPHA2, EPHA4, EPHA5, EPHA8, EPS8L3, ERAP2, EREG, ESCO1, ESR1, ETAA1, EXOSC10, EXOSC2, FABP5, FADD, FAM162A, FBN2, FBXO11, FBXO33, FBXO5, FDXACB1, FER, FGF16, FGF20, FGF7, FLRT3, FOSL1, FOXC2, FOXQ1, FOXS1, FSD1, FXR2, FYN, GAB2, GALNT1, GATB, GFRA1, GHRHR, GJA1, GOSR1, GP2, GPAM, GPLD1, GPR174, GPR21, GPR32, GPS2, GPX1, GREM1, GRIK2, GRIN1, GRK4, GRK5, GRM2, GSDMB, GSK3B, GSTM2, GTF2F1, GTF2H1, GTF2H4, GZMB, H2AC18, H2AJ, H2BC10, H2BC12L, H2BC7, H3C8, HAS2, HBA2, HCN1, HCRT, HECW1, HERC3, HES2, HINFP, HK2, HLX, HMGCS2, HNF4A, HNRNPA1, HNRNPL, HOOK2, HOXA5, HSD17B12, HSF4, ID1, IFI35, IFI6, IFNK, IFT172, IGF2, IGFBP6, IHH, IL13RA1, IL1A, IL1RAPL1, IL4I1, IL4R, ILKAP, INPP5F, INS, IPO13, IRS1, ISY1, ITGA3, ITGB6, JAG1, JAG2, JAM3, KANK2, KARS1, KAT8, KCNA2, KCNJ2, KCNK9, KCNQ5, KCNS1, KDM5A, KHDC3L, KIF21A, KIF5C, KISS1, KLC4, KLHL3, KPNA6, KREMEN1, KRT79, L1CAM, LAMP1, LARGE1, LHFPL4, LIN37, LIN7C, LMCD1, LMOD3, LOX, LPAR1, LPCAT1, LRP2, LRRC4C, LRRN1, LST1, LTBP2, LYN, MAD1L1, MAFF, MAML1, MAP2K5, MAPDA, MAPK7, MAPK8IP2, MAPRE3, MAST2, MBTPS2, MC3R, MCL1, MDK, MECP2, MEF2C, MELK, METTL21C, METTL3, MFHAS1, MFNG, MFSD2A, MICALL1, MIER1, MLST8, MMP14, MORF4L2, MOSPD2, MPI, MRGPRX1, MRPS11, MRPS28, MSX2, MT-ND2, MT3, MYADM, MYF5, MYH14, MYH6, MYH9, MYO18A, MYOZ1, MZT2A, NAPG, NAV3, NCK1, NCKAP1L, NDUFAB1, NDUFAF4, NDUFS6, NDUFV1, NECAB2, NEDD4L, NEFH, NEK11, NETO2, NEUROG1, NFKB1, NHEJ1, NHERF4, NIF3L1, NIPBL, NLGN1, NLN, NLRP10, NLRP6, NLRX1, NOD2, NODAL, NOX1, NPC1, NPTN, NR3C1, NRG1, NRL, NTF3, NTF4, NTRK1, NTRK3, NUDT15, NUMB, NUP62CL, NUP85, NUP93, OR10A6, OR10Q1, OR13C3, OR2C3, OR4K13, OR4X1, OR51A7, OR5H1, OR6K3, OR8B2, OR9G1, OSMR, P2RX7, P2RY12, PAFAH1B1, PCID2, PCYT1B, PDCD4, PDE12, PDE2A, PDE3A, PDS5B, PEAK3, PECAM1, PGAM4, PHB1, PHEX, PHIP, PHKA2, PHOX2B, PI4K2A, PICALM, PIF1, PIK3CB, PIK3R3, PINK1, PIP5K1A, PKD1L3, PLA2G1B, PLA2G5, PLCB1, PLCG2, PLD1, PLEKHG3, PLXNB2, PNPLA3, POLDIP2, PPARG, PPIA, PPME1, PPP1R15A, PPP2CA, PPP2R1B, PPP3CA, PPT2, PRIMPOL, PRKCB, PRLR, PRMT6, PRNP, PROKR1, PRPF19, PRPF38A, PRTN3, PSEN1, PSMA2, PSMB11, PSMB2, PTAFR, PTGES, PTGS1, PTK6, PTPN6, PTPRC, PTPRN, PYGO2, PYROXD1, RAB27A, RAB38, RAB3A, RAB3GAP2, RAB6A, RAB6B, RAB7A, RABL3, RAC2, RAC3, RAD51B, RAG1, RAG2, RANBP3, RAP1GAP2, RAP2B, RASAL3, RB1, RC3H2, RDH14, RELA, REN, RGS5, RGS9, RIMS3, RIOK1, RMDN3, RNASE3, RNF111, RNF19A, RNF7, RNF8, RNFT1, RPL18A, RPL4, RPS11, RPS4Y1, RPS6KA1, RPS9, RRP1B, RTCB, RTN2, RTN4, RUFY3, SART1, SAXO2, SCARB1, SCARF1, SEC24C, SELENOT, SELPLG, SEMA4A, SEMA5B, SEMA7A, SEPTIN14, SERPINA11, SERPINF2, SFN, SGCB, SH2B1, SHISA6, SHLD2, SIRT3, SLA2, SLAMF1, SLC25A12, SLC25A30, SLC28A3, SLC35A3, SLC38A7, SLC39A7, SLC52A2, SLC6A2, SLC6A9, SLC7A5, SLC8A1, SLC9C2, SLF1, SMAD3, SMARCD1, SMC3, SMG6, SMG7, SMIM22, SMPD1, SMU1, SNRPD2, SON, SORL1, SORT1, SOS2, SPATA31C1, SPDL1, SPESP1, SPINK1, SPR, SPRED2, SPRY4, SPTBN1, SRD5A1, SRD5A3, SSTR4, ST6GALNAC6, STAM, STK36, STMN3, STX4, STXBP3, SYAP1, SYN3, SYNGAP1, SYNJ2BP, SYT11, TADA2A, TAF9, TAOK2, TAPT1, TAS2R43, TBC1D9B, TBXA2R, TCTN3, TEK, TEKT3, TGFB2, TGFB3, TGM1, THRSP, TIPIN, TLR1, TLR4, TMBIM6, TNF, TNFRSF21, TNP1, TOR1B, TP53, TP53BP1, TRAK1, TRAPPC2L, TRIB2, TRIM32, TRIP12, TRPM1, TRPV4, TSHB, TUBA4A, TXNDC15, TYK2, TYRO3, UBE2C, UBE2O, UBQLN1, UBXN2A, UNC5B, USP51, VAMP8, VAPB, VCY1B, VPS11, VPS33A, WAS, WASHC5, WNT7B, WNT9B, XCL1, XIAP, XPO1, XRCC5, YBX1, YBX2, YTHDC2, YY1, ZDHHC23, ZFP36L2, ZNF282, ZNF385A, ZNF585A, ZNF830

Column: mmc5.xlsx-h_all_v2022_1_Hs_symbols-Unnamed_300
Genes (649): AADAT, ABCB11, ABCD3, ACACA, ACAD10, ACE2, ACOD1, ACSL1, ACTR3, ACVR2A, ADCYAP1, ADGRV1, ADIPOR1, AGRN, AGTR1, AHR, AKT1, ALG11, ALOX12B, AMPD2, ANKRD6, ANLN, ANXA6, ANXA8L1, APBA1, APOBEC3F, APP, ARF1, ARF4, ARFGAP2, ARG1, ARHGEF16, ARHGEF17, ARID4A, ARRDC1, ATAD5, ATM, ATN1, ATOH7, ATP1A2, ATP2A3, ATP4B, ATP5F1A, ATP6V0A2, ATP6V0C, ATP6V1H, AVPR1A, B2M, B3GNT6, B4GALT5, BAK1, BARHL2, BBS9, BCL11B, BICD2, BLMH, BLOC1S2, BMP4, BMPR1A, BOD1, BPY2B, BRAP, BRMS1, BST2, C1QTNF4, C1S, C2CD3, C3, CABP1, CACNB2, CACNB3, CACNG1, CALB1, CALM3, CAMK1, CAPN2, CAPNS1, CAPZB, CARD11, CARTPT, CASP8, CAV2, CBR3, CBR4, CCDC57, CCL28, CCN1, CCNE2, CD36, CD40, CDC20, CDK15, CDK5RAP2, CDKL5, CHMP4A, CHMP4C, CHMP6, CHST13, CHST9, CHTF8, CLEC6A, CLIP3, CLSTN1, CNOT12, CNOT2, CNOT6L, COA3, CORO1C, COX18, CPAP, CPNE6, CTSV, CUL4A, CWC22, CWF19L1, CX3CL1, CXXC1, CYRIB, DBH, DCAF1, DCLK3, DCLRE1A, DDA1, DDR2, DDX5, DEFA4, DGKB, DGKG, DHFR, DHX8, DICER1, DLG1, DLL1, DLL4, DMP1, DMRTB1, DMTN, DNAJA3, DNAJB9, DNAJC18, DNAJC5, DNM3, DNMT3A, DOCK6, DPP4, DPP6, DRD2, DRD4, DRD5, E2F6, E2F8, ECHS1, EDEM1, EDN1, EDN3, EFEMP1, EFNA1, EFNA5, EFNB2, EGF, EGR1, EHD2, EHD4, EIF2S1, EIF2S3B, ELAVL4, ELF2, EMP2, ENC1, ENG, ENO1, EPAS1, EPHB1, ERMP1, ERN1, EXOSC5, FAM20A, FAM53B, FANCG, FAS, FBXO7, FBXW11, FCSK, FES, FETUB, FGF21, FGF8, FHOD3, FKBP2, FKBP8, FLCN, FLRT2, FLRT3, FOXC1, FOXE1, FOXM1, FOXO1, FOXO3, FTH1, FZD2, G6PD, GALNT2, GAPDH, GARS1, GATA3, GBX1, GCC2, GCLC, GCM2, GDF5, GEN1, GGT1, GHRL, GHSR, GINS2, GIT2, GMNC, GNAT3, GOLGA8S, GOLPH3, GPI, GPX4, GRAMD2A, GRIK3, GRIN2A, GRK6, GRM4, GSK3A, GTF2F2, GTPBP1, GXYLT2, H2AB1, H2AB3, H2AC19, H2BC4, H2BC6, H3Y2, H4C15, HASPIN, HBB, HBM, HCAR3, HCRTR1, HDAC1, HDAC3, HERC2, HEY1, HFE, HIF1A, HLA-G, HMGB1, HMOX1, HNRNPU, HOXA11, HSPA1A, HSPB1, HTR3D, HYAL2, IFNA2, IFT54, IFT81, IHH, IL10, IL13RA2, IL17RC, IL6, IL6R, ILK, IMPACT, INPP5F, INSIG1, INTU, IQANK1, IRF3, ITGA8, ITGAV, ITGB8, ITSN2, JUN, KBTBD13, KCNA3, KCNE5, KCNK9, KCNMA1, KCNS2, KCTD6, KIF16B, KIFAP3, KPNA1, KRAS, KRT73, LAMP5, LANCL2, LAT, LATS2, LBP, LEPROT, LGALS7B, LMAN1, LMOD3, LOC102724971, LOXL1, LPXN, LRP2, LRRC59, LTA4H, LTBP3, MAG, MALRD1, MAP1S, MAP3K13, MAP7D3, MAPK8, MAPRE1, MAS1, MCMBP, MCU, MDM2, MECOM, MED1, MEF2A, MEF2C, MEIS1, MEN1, MFSD2A, MGAT1, MIF, MIGA1, MLC1, MMP12, MMP15, MPP1, MST1, MSTN, MT-ND3, MTHFD1, MTM1, MYF6, MYH7, MYO19, NAA35, NAPB, NBEAL2, NCOR1, NDFIP2, NDNF, NDUFA13, NDUFS4, NDUFS8, NEK1, NELL1, NETO1, NEUROD1, NF1, NGEF, NKX6-2, NMB, NME7, NMUR2, NOLC1, NOP53, NOS1AP, NOS3, NOTCH1, NPTX1, NR1H4, NRG1, NRP2, NSMCE4A, NTF4, NTRK1, NTRK2, NTS, NUCLEOLIN, NUMA1, OGT, OPN1MW, OR10J4, OR2H2, OR4A47, OR4K17, OR4X1, OR51T1, OR5AK2, OR5B17, OR6F1, OR7E24, ORAI2, P2RY1, P2RY10, PACSIN3, PAG1, PAN2, PANK2, PAPPA2, PCYOX1L, PDCD4, PDE3A, PDGFRA, PDLIM2, PDPK1, PER3, PEX19, PGAM4, PGLYRP1, PHACTR1, PHGDH, PHKG1, PIGL, PIK3C2A, PIK3CD, PIK3R1, PIK3R5, PINX1, PIP4K2C, PIWIL3, PLCB2, PLCG1, PLD2, PLS1, PLXNB2, PMS1, PNKD, POLDIP2, POLR2D, POLR2M, PPP2R1A, PPP3CB, PPP3R1, PPT1, PRCP, PREX1, PRG3, PRKCE, PRKDC, PRMT7, PROP1, PROS1, PROZ, PRSS2, PSAP, PSKH1, PSMA3, PSMC2, PSMD1, PSMD9, PTCD2, PTEN, PTGS2, PTK7, PTN, PTPN11, PTPN2, PTPRA, PTPRK, PTPRM, PTPRN2, PTTG1, PXN, PXYLP1, PYGO2, RAB27B, RAB2B, RAB3A, RAB3D, RAB3GAP1, RAB3GAP2, RAB6A, RAB7B, RABGEF1, RAC3, RALA, RANBP2, RARG, RASIP1, RASSF9, RB1, RBM17, RCHY1, RCVRN, RDH16, RFWD3, RGCC, RHOG, RINT1, RMI2, RNASE4, RNASEL, RNF144B, RNF6, ROBO2, ROCK1, ROCK2, RPAIN, RPL13A, RPL15, RPL22, RPL36, RPS10, RPS15A, RPS3, RREB1, RTF1, RYR1, SCARB2, SCARF1, SCFD1, SCGB1A1, SDC4, SEMA4C, SERAC1, SERPINA5, SET, SETD3, SETDB2, SFMBT2, SGCD, SGPP1, SH2B1, SHANK1, SIDT2, SIGIRR, SIK1, SIN3A, SIRT3, SLAMF1, SLAMF8, SLC18A1, SLC1A5, SLC22A13, SLC25A22, SLC25A4, SLC39A8, SLC44A1, SLC44A2, SLC47A1, SLC4A7, SLC6A17, SLC6A3, SMAD4, SMARCD2, SMARCD3, SMPD2, SMTNL1, SNAP25, SNRPD3, SNX9, SOCS6, SOX2, SPART, SPC24, SPINK1, SPINK2, SPSB4, SPTBN2, SQLE, SRC, SRD5A3, SREBF1, SSBP2, STMN1, STX16, SUMO3, SUV39H1, SWAP70, SYF2, SYNE1, SYPL2, SZT2, TACC1, TADA1, TADA2B, TAGLN3, TBL1X, TBX18, TCF7L2, TCTN2, TERT, TESK1, TF, TGFB1, TGFB3, TGM3, THADA, THOC1, THRB, TLR2, TLR4, TMEM176B, TMEM63B, TMTC3, TNF, TNFRSF11A, TNFRSF1B, TNP2, TNXB, TOR1A, TOR4A, TOX, TP53, TPCN1, TRAF6, TRIAP1, TRIM24, TRIM27, TRMT112, TRMT61B, TRPM4, TRPM5, TRPV2, TSC22D3, TTC21A, TTLL1, TTLL3, TTN, TUBB2A, TUT1, UQCC2, UQCR10, USP27X, USP49, VAMP2, VAMP3, VAMP8, VAPA, VDAC2, VIPAS39, VPS28, VSTM4, VTCN1, WDR48, WDR93, WIPI1, WNT1, WNT3, WNT3A, WNT8A, WT1, XRCC1, YBX3, YTHDF3, ZAP70, ZBTB7A, ZC3HAV1, ZFPM2, ZFYVE1, ZNF770, ZNF836, ZNRF3

Column: mmc5.xlsx-h_all_v2022_1_Hs_symbols-Unnamed_301
Genes (653): AATF, ABCB10, ABCD3, ABCD4, ABL1, ABLIM3, ACIN1, ACTA2, ACTR8, ACVR1, ADAM17, ADAMTS2, ADAMTS9, ADCY3, AGER, AGO3, AGT, AGTR2, AHSG, AKAP12, AKIRIN1, AKR1D1, ALK, ALOX15, ALOX5, AMH, ANKRD13C, ANKRD23, ANO2, APBA2, APC, APEX1, APOBEC3B, APOC1, APOM, APP, AR, ARG2, ARHGAP18, ARHGAP21, ARHGAP4, ARID1B, ARL1, ARMC5, ARMCX1, ARPC1B, ARPC3, ARRB2, ASB14, ASCL2, ASCL3, ASL, ASPRV1, ATG14, ATP1A3, ATP2B2, ATP5F1E, ATP6V0A1, ATP6V0D2, ATP6V1C1, ATP7A, AXIN1, B2M, BAD, BAG6, BARD1, BBS4, BCAM, BCL2, BIRC5, BLOC1S6, BMP10, BMP15, BMPR1B, BMPR2, BPY2C, BRAF, BTG1, BTRC, C15orf62, C1GALT1C1L, C1QTNF5, C1orf35, C2, CACNB4, CADM1, CALB2, CALM2, CAPN1, CARMIL1, CARTPT, CASP3, CASR, CATSPER4, CATSPERZ, CCL4, CCR5, CD1D, CD200R1L, CD28, CD2AP, CD36, CD38, CD4, CD80, CDA, CDK1, CDK4, CDK5R1, CERKL, CFAP263, CHD9, CHMP2B, CHMP4C, CHMP7, CHRNA5, CIAO2A, CLASP2, CLDN18, CLSPN, CLSTN1, CNOT10, CNOT12, CNOT3, COL28A1, CPNE6, CSNK1D, CSPP1, CTDP1, CTNNBIP1, CXCR4, CXXC5, CYBRD1, CYP2C9, D2HGDH, DAG1, DAND5, DBI, DCAF13, DCP1B, DCPS, DDHD2, DEFA1, DEFA5, DGKG, DGKH, DHX9, DIRAS2, DISC1, DKK1, DMPK, DMRT1, DMRTA1, DOCK10, DPM2, DR1, DRD1, DRD3, DSG1, DTNBP1, DUSP6, DVL3, DYNLT3, DYRK2, E4F1, EDNRA, EFNA5, EFNB3, EGF, EGFR, EGR3, EIF4E3, ELAVL4, ELF3, EMD, ENDOG, ENO1, ENO2, EPC2, EPHA1, EPHA2, EPHA5, EPHB2, ERBB2, ERCC6, ERLEC1, ESR2, EVI2B, EXOSC5, FCER1G, FEZF2, FFAR4, FGF10, FGF23, FGF9, FKBP8, FLT3, FN1, FNTB, FOLR1, FTL, FTSJ3, FZD4, GABRR3, GALNT3, GALR2, GAPDH, GATA2, GATA4, GCLM, GCNT3, GDF15, GET4, GFER, GINS2, GINS4, GJA1, GJD2, GK, GOLGA8J, GPAM, GPC2, GPR27, GPR33, GPR65, GPRC5B, GPX1, GRID2IP, GRIK4, GRIN2B, GRM7, GSK3B, GSKIP, GSTK1, GTF2H1, GTPBP3, H2AX, H2BC21, H2BC6, H4C14, HBB, HCRTR2, HDAC2, HIF1A, HIGD1B, HIP1, HLX, HMGB3, HORMAD2, HOXB4, HSPA1B, IFT25, IFT54, IGF1R, IKBKG, IL12A, IL1B, IL6ST, IMPA1, ING3, INO80B, INS, INSR, IRS2, ITGAX, ITGB3, JPT2, JUN, KBTBD2, KCNA4, KCNAB1, KCNE5, KCNN4, KDM4C, KDM5A, KDR, KIF14, KMT2D, LAG3, LAMTOR1, LAPTM5, LARS1, LAX1, LCK, LEMD3, LGALS9C, LGMN, LGR4, LIMA1, LIMK2, LOXL2, LRP4, LRRC45, LRRC52, LRRC7, LRRC8E, LY96, LYN, MAEL, MAGOHB, MAOA, MAP1A, MAP4K2, MAPK1, MAPK9, MARCHF2, MATR3, MBTD1, MCUR1, MDM2, MECP2, MEF2C, MEF2D, MEIS2, MEIS3, METTL18, METTL4, MIIP, MKI67, MKNK2, MLH3, MLKL, MLXIPL, MLYCD, MMP13, MMP16, MMP23B, MRTO4, MSTN, MT-ND4, MTHFR, MUSK, MVB12A, MYCBP2, MYH6, MYL2, MYT1L, NAA60, NAGA, NCKAP1L, NCOA5, NCOR2, NCS1, NDUFS5, NDUFV2, NEDD4, NEDD9, NELL2, NEURL1, NEUROG1, NFKBID, NGDN, NKX3-1, NMT2, NOD2, NOTCH1, NPC1L1, NPHP4, NR0B2, NR1H2, NR4A1, NR4A2, NR4A3, NRP1, NTF3, NTN3, NTRK2, NUDT4B, NUMBL, NUP93, OGN, OPALIN, OR10J1, OR11L1, OR13C9, OR14K1, OR2H1, OR4N5, OR5B2, OR5B21, OR5D13, OR7C2, ORC1, ORMDL1, OSM, OSTM1, OSTN, OTC, OTUD4, P4HA2, PACC1, PAFAH1B1, PAK1, PAN3, PARPBP, PAX2, PBRM1, PDE3B, PDE8B, PEG10, PER2, PEX5, PGAM5, PHF8, PHKG2, PHLDA2, PIGB, PIK3CA, PIK3CD, PIK3CG, PIK3R4, PINX1, PIP4P2, PIPOX, PIWIL2, PKN2, PLBD1, PLCG2, PLPP4, PLSCR1, POLR1H, POLR2G, POM121L12, POMC, PPIA, PPL, PPP1CC, PPP3CB, PPP3CC, PRDX2, PRICKLE4, PRKCA, PRKD2, PRR5, PRSS2, PRX, PSAP, PSMA4, PSMB10, PSMD11, PSMD2, PTCD3, PTGER4, PTK2, PTK2B, PTPA, PTPN13, PTPN18, PTPN6, PTPRD, PXK, PYCARD, PYHIN1, RAB11A, RAB11FIP5, RAB12, RAB15, RAB27A, RAB40AL, RAB41, RAB5C, RAB8B, RAN, RAPGEF1, RBBP4, RBBP6, RBBP8, RBM33, RBM39, RBM41, RBM44, RBM8A, REC8, RELA, RERG, RETSAT, RFX3, RGP1, RGS4, RHOA, RIMS2, RIN2, RIPK3, RNASE6, RNF144A, ROCK1, ROR1, RPE65, RPL23, RPS11, RRP7A, RTEL1, RUVBL1, RXRA, RYK, SALL1, SCARB1, SCD, SCNN1A, SDR16C5, SEC24C, SEC24D, SELP, SEM1, SENP2, SERPING1, SERPINH1, SFN, SFRP1, SGCG, SHROOM2, SHTN1, SIK2, SIN3B, SIRT2, SIX3, SLC10A7, SLC11A2, SLC13A3, SLC18A2, SLC25A12, SLC25A4, SLC26A3, SLC2A8, SLC37A4, SLC3A2, SLC45A3, SLC46A3, SLC4A1, SLC4A8, SLC6A4, SMAD4, SMARCD3, SMG6, SMO, SNRPE, SNTA1, SNX16, SNX6, SPG11, SPHK2, SPINK9, SPINT1, SRC, SRCIN1, SRF, SRGAP3, SRP54, SS18L1, SSBP3, STAT3, STAT5A, STEAP3, STK39, STK40, STOML2, STRN4, STX11, STYX, SUMO1, SUMO2, SUSD4, SVIP, SVOP, SYBU, SYMPK, SYVN1, TAF3, TAF6, TAL2, TAS2R1, TAS2R20, TBC1D15, TBPL1, TBX20, TCAF1, TCHH, TFAP4, TGFA, TGFB1, TGM2, THADA, THOC5, THPO, TIMM50, TLR2, TLR4, TLR8, TMEM165, TMEM175, TMPRSS12, TNFAIP8, TNFRSF10B, TNFSF11, TNFSF18, TNKS2, TOMM20L, TP53BP1, TP53INP2, TPTE, TRAF2, TRH, TRIM58, TRIM72, TRIP4, TRIP6, TRMT11, TRPM5, TRPV4, TSPOAP1, TTLL12, TTLL6, TTLL7, TUBB2B, TYROBP, UBA52, UBE2K, UCMA, UHRF1, USO1, USP44, USP8, VAMP7, VAMP8, VAV1, VPS4B, WAPL, WASHC2C, WASHC3, WDR19, WDR45B, WDR91, WIPF3, WNK1, WNT5A, WNT8B, WWC3, XAB2, XCL2, XRCC3, XRCC6, YBX3, ZBTB14, ZBTB7C, ZC3H8, ZCRB1, ZFP36L1, ZNF25, ZNF365, ZNF449, ZNF610, ZSCAN4, ZZZ3
